Gene lists read by software from the paper's tables and supplementary files (Rummagene). Names were converted to human gene symbols, whatever the organism studied; row order is not kept.

Genes (24): IFNB1 TGFB1 SREBF1 IFNG TGM2 SRF CREB1 SAMSN1 APP INHA ATP7B OSM TSC2 PPARD TICAM1 OGA FAS SREBF2 SCAP TLR7 POR INSIG1 SP1 MAP4K4
Column: nutrients-10-00547.nxml--Upstream_Regulator
Caption: be inhibited (z-score ≤ −2) with a significant p-value of overlap (p < 0.05) (**Table 1**)  Ingenuity upstream regulator analysis of the 445 transcripts that were significantly different between exercised mice fed a control or a vitamin E-enriched diet (limma t-test p < 0.05 and median fold change >|1.2|). All regulators with z-score ≥|2.0| (i.e., predicted to be activated or inhibited) and with a p-value of overlap <0.05 are shown (drugs and chemical upstream regulators were excluded)SCAPSREBF2SREBF1TSC2Nr1h (LXR)PPARDMLXIPL (ChREBP)miR-145-5p 1FASINHAATP7BTLR7Interferon alphaTGFB1TICAM1SP1APPIFNB1INSIG1SRFVegfPORMAP4K4IfnCREB1TGM2IFNGMGEA5CSF2 (GM-CSF)OSMSAMSN1

Paper: PMC5986427
